Paper: PMC10769301
Source: Rummagene, which extracts columns of genes from supplementary tables. Genes are given as human symbols even where the study used another organism, and not in the table's order.

Column: nihpp-2023.12.18.571720v1.nxml--Gene_name
Caption: cDNA was amplified using specific qRT-PCR primers for each target gene (primer sequences in **Table 2**)  Primers used for qPCR analysisIFNL1IFNBIFIT1IFIT2RSAD2CXCL10ISG1518S
Genes (7): IFIT1 ISG15 RSAD2 CXCL10 IFNL1 IFIT2 IFNB1
